Source: Rummagene, which extracts columns of genes from supplementary tables. Genes are given as human symbols even where the study used another organism, and not in the table's order.

Genes (10): AGT, ANXA1, BDKRB2, CHRM4, CNR2, CX3CR1, DRD3, DRD4, GABBR1, GNG2
Column: DataSheet_1.docx-0-Gene_name
Caption: as hub anti-RA targets. The hub anti-RA targets included AGT, GNG2, ANXA1, etc. ( **Supplementary Materials 1**)  Click here for additional data file

Genes (10): ADCY1, ADRA1A, ADRA1D, CXCL13, CXCR4, GNA15, GPR18, PTGER3, TAC1, TACR2
Column: DataSheet_1.docx-0-Gene_name_1
Caption: as hub anti-RA targets. The hub anti-RA targets included AGT, GNG2, ANXA1, etc. ( **Supplementary Materials 1**)  Click here for additional data file

Genes (10): ADCY3, ADORA1, AGTR2, CCL5, DRD2, HTR1B, NPY2R, PF4, SUCNR1, TAS1R3
Column: DataSheet_1.docx-0-Gene_name_2
Caption: as hub anti-RA targets. The hub anti-RA targets included AGT, GNG2, ANXA1, etc. ( **Supplementary Materials 1**)  Click here for additional data file

Genes (10): ADRA2C, C5, CHRM2, GNAI2, GPER1, HCAR3, HTR1D, OPRK1, OPRM1, SST
Column: DataSheet_1.docx-0-Gene_name_3
Caption: as hub anti-RA targets. The hub anti-RA targets included AGT, GNG2, ANXA1, etc. ( **Supplementary Materials 1**)  Click here for additional data file

Genes (10): ADRA2A, ADRA2B, CNR1, GRM7, HCAR2, HTR1A, OXER1, RXFP4, TAS1R1, TAS1R2
Column: DataSheet_1.docx-0-Gene_name_4
Caption: as hub anti-RA targets. The hub anti-RA targets included AGT, GNG2, ANXA1, etc. ( **Supplementary Materials 1**)  Click here for additional data file

Paper: PMC7181472
